Gene lists read by software from the paper's tables and supplementary files (Rummagene). Names were converted to human gene symbols, whatever the organism studied; row order is not kept.

Genes (13): IRF4, STAT3, BATF, IL4, IL10, GATA3, IL22, IL13, IL1B, STAT1, IL17A, IL5, IL6
Column: 13567_2025_Article_1649.nxml-Table_2-Gene_name

Paper: PMC12628632
